Paper: PMC7721491
Gene lists read by software from the paper's tables and supplementary files (Rummagene). Names were converted to human gene symbols, whatever the organism studied; row order is not kept.

Column: PPAR2020-8859017.nxml--Protein
Caption: both PPARA activation and a decrease in PPAR delta and gamma activity may occur. **Table 2**  Anxiety-associated proteins and PPARs—directions of regulationBDNFCREB1CRPFOSHSD11B2IFNGIL6LEPNPYNR3C1PRLTNFTSPOVEGFA
Genes (14): BDNF, CREB1, CRP, FOS, HSD11B2, IFNG, IL6, LEP, NPY, NR3C1, PRL, TNF, TSPO, VEGFA
